Gene lists read by software from the paper's tables and supplementary files (Rummagene). Names were converted to human gene symbols, whatever the organism studied; row order is not kept.

Genes (80): AJUBA, APCDD1, APOLD1, AQP1, ARID5B, ASXL1, CALCA, CALCRL, CBX2, CCDC150, CCNA1, CDK5RAP2, CENPM, CHEK1, CLEC14A, DKC1, E2F1, EDNRA, EFNB3, ELAVL1, ELOVL2, EMCN, EMP1, ESCO2, ESR1, FEN1, FGFR4, FSCN1, G2E3, GRWD1, HNRNPR, JUN, KANK2, KIF14, LBR, LPAR1, LYAR, MAML1, MCM4, MKI67, MSL2, MTFR2, MYBL2, NHSL1, NOL12, NOP16, NUP35, PGF, PHGDH, PIMREG, PKMYT1, PLEKHG4B, PODXL, POLA1, PRPF38A, PTN, RFC5, ROBO2, SGO2, SHMT2, SIRT3, SLC38A2, SMG1, SNTB1, SOBP, SORL1, SPDL1, TERF2, TFAP4, TGIF1, TICRR, TM4SF1, TOPBP1, TTK, TUBA1C, TUBB2A, TWIST2, WNT2, WWTR1, YBX1
Column: 41392_2025_2279_MOESM9_ESM.xlsx-100_Random_DN-List_47_DN

Genes (80): ACTL6A, ALKBH2, AQP1, BLM, BUB1B, CCNB1, CD93, CDK1, CENPH, CENPM, CHRNA5, CHST2, CNTRL, COL14A1, COL5A3, DIAPH3, EBNA1BP2, EMP1, EXOSC8, FOXM1, HASPIN, HAUS8, IMPA2, IRAK1BP1, IRS1, ITGA4, KIF18A, KIF4A, KLF15, KSR1, LMNB1, MAGI3, MAP3K20, MIX23, MNS1, MSX2, MYCN, NCAPG, NCOA2, NDC80, NHERF2, NQO1, NR2E1, ORC3, PABPC1, PBK, PCDHB12, PLK4, POLE2, POU5F1, PRC1, PSMC3IP, PTHLH, PTP4A3, PTPRG, RAD51AP1, RGS2, RNASEH2B, SEC14L1, SIRT1, SIRT3, SIRT6, SLC6A6, SMARCA4, SPC24, SPIN4, SRC, STMN1, SUCLG2, SYT7, TAGLN2, TEK, TIPE1, TRA2B, TRAF6, TRDMT1, TTK, WNT4, XRCC4, YBX1
Column: 41392_2025_2279_MOESM9_ESM.xlsx-100_Random_DN-List_48_DN

Genes (81): ACSL3, ACTL6A, APOBEC3B, ARID3A, ASF1B, ASPM, BMI1, BORA, CCNF, CD82, CDC45, CDH4, CDH5, CENPF, CENPW, CKS2, COL4A6, COL5A3, EPB41L2, ESR1, FANCA, FOSB, FOXO3, GINS4, GNG11, GNL3, HDGF, HEY1, HMGB2, HNRNPAB, KCTD3, MAP2K6, MAP2K7, MCM7, MELK, MXD3, MYCN, NCOA2, NENF, NFYB, NHLRC2, NOP16, NUDT1, PARP1, PBK, PHGDH, PIF1, PKMYT1, POC5, POLA1, PPM1D, PRKAA2, PRKDC, PRPF38A, PSMC3IP, PTCH1, PTTG1, RAN, RAPGEF3, RBM39, RFTN1, RPS9, SAPCD2, SH3TC1, SHB, SLC25A5, SLC6A6, SPRY1, ST6GALNAC3, TCF19, TEDC1, TGIF1, THOC6, TIA1, TIPIN, TP63, TPD52L1, TTN, TUBB2A, VEZF1, ZFP36L1
Column: 41392_2025_2279_MOESM9_ESM.xlsx-100_Random_DN-List_49_DN

Genes (81): ACSL3, ATG7, B3GALNT1, B3GALT2, BARD1, BLM, BUB1, CBX2, CDC20, CDH4, CDK17, CDK2AP1, CDKN3, CENPA, CNOT6, CPM, DDX10, DEK, EGF, EMCN, FANCE, GGCT, GNG11, GNL3, GRIA4, HDAC2, HK2, HSF1, HSPA5, IFI27, IGFLR1, IL11, KAT6A, KCTD3, KIF2C, LPAR1, LPAR6, MARCKS, MDC1, MNS1, MTFP1, NCAPG, NENF, NRG1, ORC1, PAICS, PARP1, PCDHB12, PHF19, PIK3CG, PINK1, POLD1, POLQ, PPARA, PPARGC1A, PRIM2, PSMG1, PTEN, PTGER2, PTMA, RAB3B, RAD51, RAPGEF4, RARRES2, RBM39, RBX1, RPLP1, SHB, SHCBP1, SMARCA4, SMC4, SMO, SMTN, SOX9, TACC3, TIA1, TIPE1, WNT2, XRCC4, XRCC5, ZFP36L1
Column: 41392_2025_2279_MOESM9_ESM.xlsx-100_Random_DN-List_50_DN

Genes (81): ACTL6A, APOBEC3B, ARHGAP19, ATG3, BRI3, CCDC18, CCT5, CDCA5, CDH4, CLEC14A, COL14A1, CSRP2, DKC1, DLG3, EME1, ETV4, EXOSC8, FABP5, G6PD, GABPA, GLUL, GNL3, GSK3B, GUSB, H3-3B, HASPIN, HAUS8, HELLS, ID2, IDH1, IPO11, KDR, KIF23, KNSTRN, KPNA2, LBR, LIX1L, MIF, MSX2, MTFR2, MYCN, NFIA, NFYB, NHLRC2, NIPSNAP2, NOP16, NOS3, PARPBP, PATZ1, PAXX, PDE4B, PIF1, PLEKHG4B, PMM2, PODXL, PTBP1, PTP4A3, RAPGEF4, RGS3, RNASEH2A, RXRA, SACK1D, SERPINA4, SIRT1, SKA3, SNAI1, SPC25, SRSF10, ST6GALNAC3, STMN1, TADA3, TAGLN2, TCF21, TFEB, TRMT61A, TUBA1C, TWIST1, TYMS, UCK2, UCP2, XRCC6
Column: 41392_2025_2279_MOESM9_ESM.xlsx-100_Random_DN-List_51_DN

Genes (80): ALDH6A1, AQP1, ARHGAP19, B3GALT2, BARD1, BCL3, BIRC5, BRI3, CALCA, CALCRL, CBX1, CD74, CDC25A, CDK2AP1, CDK4, CDT1, CENPH, CEP128, CFDP1, CHAF1B, COL8A1, CORO1A, DAPP1, DNM1L, DNMT3B, DPYD, EFHD2, EP300, GMNN, ID3, ITGA1, ITGA2, KDM4A, KIF18A, KIF20A, KIF20B, LIFR, LOXL1, LPAR2, MAP3K14, MAPK9, MARCKS, MECOM, MYC, NBL1, NCAPH, NENF, NIPSNAP2, NOL12, NUF2, NUP88, PGF, PIN1, PTN, RECQL5, RFTN1, RGCC, RGS3, ROBO2, SEC14L1, SENP7, SHB, SIRT1, SLC1A3, SMC5, SPIN4, SRC, SRSF2, STK24, TADA3, TET1, TGFB3, TIPE1, TOP2A, TOPBP1, TRA2B, TTN, USP28, XRCC5, ZNF22
Column: 41392_2025_2279_MOESM9_ESM.xlsx-100_Random_DN-List_52_DN

Genes (81): ADIPOQ, ALDH6A1, ARHGAP19, ARID3A, ATG3, ATP2B1, AUNIP, AURKA, BMI1, BRCA1, BUB1, CA12, CAMK2A, CD93, CDC25A, CDCA7, CDK2, CENPN, CEP78, COL4A6, CSRP2, DKC1, DMC1, DPYSL3, EDNRA, EFNB3, ENOX1, ESR1, EXO1, EZH2, FANCG, GNL3, GRB10, GRIA4, GUSB, HAUS8, HDGF, HJURP, HMGB2, HMMR, HNRNPC, IDH2, IL11, IPO4, KIF11, KIF18B, LMNB1, MBOAT1, MCM4, MCM5, MECOM, MIS18A, MND1, MT1M, MTHFD1, NEDD1, NEK2, NENF, NFKBIA, NOC2L, NOL12, NT5C, NUP35, PINK1, PRKAA1, PSRC1, RFTN1, RHOB, RNF144A, RPS9, RSL1D1, SCML2, SGO2, TMED2, TRIP13, TTC27, TUBA1A, TUBB4B, UCP3, WDR17, XRCC6
Column: 41392_2025_2279_MOESM9_ESM.xlsx-100_Random_DN-List_53_DN

Genes (81): ADH5, ANLN, ARHGAP11A, ATG3, BOD1, BRD4, C1QBP, C5, CCDC34, CCN2, CENPK, CENPW, DDIAS, DDX5, DEPDC1, DEPDC1B, EIF4EBP1, EMCN, EPHB1, FABP4, FABP5, FANCI, FBXO5, FLNA, FOXM1, GAP43, GPR19, GRIA4, HES1, HEY1, HSPA5, HSPD1, KANK2, KCNJ8, KCNN4, KIF20A, KIF4A, LIG3, LIX1L, LOX, MAP3K14, MARCKS, MCM3, MELK, MIX23, MKI67, MND1, MTFP1, MYBL2, MYC, NEDD8, NRP1, PDE4B, PMM2, POT1, PRC1, PRKAA1, PRKDC, PSMG1, RARRES2, RGCC, RGS4, RPA2, SAMD4A, SGO1, SH2D3C, SIRT7, SIX1, SPECC1L, TBX2, TCF12, TEK, TNC, TPX2, TRABD2A, TRMT61A, TTN, TXNDC5, UBE2T, VEZF1, ZWILCH
Column: 41392_2025_2279_MOESM9_ESM.xlsx-100_Random_DN-List_54_DN

Genes (80): ALG10, ATAD2, ATG3, BECN1, BRCA1, CCDC167, CCDC86, CCNB2, CDC25B, CDH4, CDK1, CDK4, CDKN3, CFDP1, CPAP, CUX1, DBF4B, DIAPH3, DMC1, E2F2, ELP4, EMG1, EMP1, GADD45GIP1, GNL3, HNRNPC, HSPA1A, ID1, IDH2, IER2, ITGA1, KCNK2, KCNN4, KIF11, KLF15, LIX1L, LPAR2, LXN, MBOAT1, MIIP, MIS18A, MNS1, MRTO4, NEDD9, NENF, NFE2L2, NOSTRIN, PARPBP, PGF, PODXL, PPARGC1A, PRKAA2, RFC4, RGS4, RNASEH2B, RTTN, SAPCD2, SEC14L1, SENP7, SH2D3A, SIRT3, SIRT7, SLC1A3, SLFN11, SRI, STIL, STK24, STMN1, TACC3, TCF4, TIMELESS, TINAGL1, TMPO, TMSB4X, TNC, TOX, TRDMT1, UBE2T, YAP1, ZEB1
Column: 41392_2025_2279_MOESM9_ESM.xlsx-100_Random_DN-List_55_DN

Genes (80): ARID5B, ARL6IP1, ASF1B, ATOH8, AXL, CCDC18, CCNA1, CDC7, CDCA7L, CDK1, CDK2, CENPE, CHAF1B, CIT, COTL1, DCLRE1C, DNAJC2, DPYD, E2F1, EZH2, FIGN, FLNA, GEN1, GMNN, GNPNAT1, GPC3, GRWD1, ID2, ID4, IQGAP3, IRAK1, ITGA2, KDM2B, KIF18A, KIF4A, KLF15, LDB2, LPAR6, MAP2K6, MAP2K7, MAP3K14, MASTL, MTFP1, MYCN, NCAPG, NCAPH, NEK6, NHERF2, NHSL1, NOP16, PAICS, PPIH, PRPF38A, PTTG1, RDH11, RFC5, RGS4, RNASEH2B, RPA2, S1PR1, SEC14L1, SH3TC1, SHISA3, SIRT2, SIX1, SMC4, SOCS3, SPC24, SYNE3, TAGLN2, TBX2, TCF4, TERT, TPD52L1, TWIST2, UBE2I, WDR12, ZFP36L2, ZNF395, ZSCAN5A
Column: 41392_2025_2279_MOESM9_ESM.xlsx-100_Random_DN-List_56_DN

Genes (80): ADIPOQ, APCDD1, AQP1, BOD1, BRCA2, CA12, CALCRL, CAMK2A, CAMK4, CCT5, CD74, CDT1, CENPF, CENPW, CEP152, CLU, CNOT6, CTDSP2, CUX1, DNM1L, DPYSL3, EGF, ELN, FEN1, FOSL1, FOXO3, G6PD, GINS4, GTPBP4, HDAC2, HDGF, HMGB2, HNRNPAB, ID2, IPO11, IRAK1, ITGA2, JAG1, KCNJ8, KDM4A, KIF18A, KIF24, LAMP2, LIG3, LPL, LSM6, MAGI3, MCM10, MCM5, MDC1, MIIP, MIS18A, MNS1, NBL1, NCOA2, NDC80, NEDD1, NEDD8, ORC6, PATZ1, PDE4B, PODXL, POU5F1, PPARGC1A, PTP4A3, RFTN1, RNF144A, SIRT2, SIRT6, SLC38A2, SPECC1L, STMN1, SYNE2, TCF21, TICRR, TOP2A, TXNDC5, UBE2C, USP1, ZXDB
Column: 41392_2025_2279_MOESM9_ESM.xlsx-100_Random_DN-List_57_DN

Genes (79): AJUBA, ASXL1, BLM, CAMK4, CBX1, CCT5, CDC25A, CDC25B, CDC25C, CDC45, CENPU, CEP128, CEP152, CHST2, CKAP2L, CNOT6, COPS5, DEK, DLG3, DLX3, DPYSL3, E2F1, E2F2, EDNRA, EFHD2, EP300, ETV1, FBXO43, FBXO5, FEN1, FOXM1, GMNN, HNRNPD, IL16, ING3, ITFG2, JUN, KDM4D, KDR, KNSTRN, LENG1, LIMD1, LMNB2, MCM10, MCM2, MELK, NENF, NFYB, NQO1, NUP35, PABPC1, PARP1, PFAS, POLA1, POU5F1, PPM1D, PRC1, PSMC3IP, PTEN, RACGAP1, RALY, RRS1, SCD, SERPINA4, SGO1, SHMT2, SKA3, SOCS3, SPDL1, SRGN, TCF19, TEK, THBS4, TPX2, TTC27, TUBA1C, TUBB1, USP1, USP16
Column: 41392_2025_2279_MOESM9_ESM.xlsx-100_Random_DN-List_58_DN

Genes (80): ACAN, ACAT2, ACTL6A, ALDH6A1, APCDD1, ATG3, AUTS2, AXL, C5, CBX5, CCT5, CD34, CD37, CDK4, CDKAL1, CENPI, CENPN, CHAF1B, CKS1B, DICER1, DLX3, DNMT3A, EMP1, EP400, ESR1, FOSL1, FRZB, FSCN1, GAS6, GCLM, GINS4, GSK3B, HDAC1, HDAC2, HMOX1, IDH1, IER5, IFI27, IPO4, KANK2, KCTD3, KIF11, LAMC2, LOX, LSP1, MAPK9, MCM5, MNS1, MSH6, NBL1, PLEKHG4B, POLQ, PRC1, PRKDC, PRPF19, RAB3B, RAD51AP1, RAN, RAPGEF3, RECQL5, RFTN1, RGCC, RPF2, SH2D3A, SHCBP1, SIRT7, SNAI1, SPDL1, SRSF3, ST6GALNAC3, SUCLG2, TEK, TK1, TMPO, TOX, TXNDC5, USP28, WNT2, ZNF107, ZWINT
Column: 41392_2025_2279_MOESM9_ESM.xlsx-100_Random_DN-List_59_DN

Genes (79): ALKBH2, ARL6IP1, BLM, BOD1, BRCA1, CBX1, CCDC86, CIP2A, CLU, DDX5, DEPDC1, DLX3, DSCC1, EGF, EME1, ENG, ERCC6L, FANCG, FANCI, FOXE1, GADD45GIP1, HDAC2, ID3, IFI27, IRS1, KCNK2, KDM4A, KIF11, KNSTRN, LBR, LIG3, LIMA1, LMNB1, LOXL1, LPAR3, LSP1, MAP2K7, MARCKS, MCM5, MDM2, ME2, MFAP4, MOXD1, NDC80, NEURL1B, NHERF2, NHSL1, NOC2L, NTM, OIP5, PATZ1, PAXX, PCLAF, PHGDH, POLE2, PPP5C, PROSER1, PTHLH, PTK2, PTTG1, RNF144A, RNFT2, RPA2, RRM2, SNAI1, SOBP, SOCS3, SORL1, SPC25, SUV39H1, TADA3, TGFB3, TIA1, TMSB4X, TPD52L1, TPX2, TRA2B, VBP1, ZFP36L1
Column: 41392_2025_2279_MOESM9_ESM.xlsx-100_Random_DN-List_60_DN

Genes (80): APOBEC3B, ARHGAP11B, ASXL1, ATG5, BOD1, CALCA, CBX1, CCT5, CD34, CDH5, CDK2, CDT1, CENPA, CENPO, CENPU, CEP78, COMP, CPAP, DLGAP5, DOCK11, DPYD, DUT, EMG1, ENOX1, EP300, ESPL1, ESR1, EXO1, FABP4, FANCA, FLNA, FOXP1, GRWD1, GUSB, HIF1A, HMGB1, HNRNPAB, ID4, IDH2, IFI27, IPO4, KCTD3, KIF20A, KIF24, KLF2, KNL1, MECOM, METTL4, NCAPG2, NCAPH, NDC80, NFE2L2, PCLAF, PDGFRB, PIMREG, PINK1, PPIH, PRMT5, PSMC3IP, PTBP1, PTCH1, PTK2, RAPGEF4, RECQL5, RXRA, SGO1, SIRT1, SKA1, SOX2, SPDL1, SPECC1L, STK24, TEK, TPRKB, TRABD2A, TRMT61A, TWIST1, VBP1, ZEB2, ZWILCH
Column: 41392_2025_2279_MOESM9_ESM.xlsx-100_Random_DN-List_61_DN

Genes (81): ADCY3, AJUBA, APOC1, AUTS2, AXL, BRCA2, C5, CALR, CCNA1, CDK2AP1, CENPH, CEP78, CHAF1A, CNTRL, COL8A1, COMP, DUSP1, E2F1, EBNA1BP2, EPHB1, ESAM, EZH2, FOS, FOSL1, FOXM1, FOXP1, GABPB1, GGCT, GRWD1, IDO1, IGFLR1, KANK2, KCNN4, KDM4A, KIF15, KITLG, KLF2, LPAR3, LSP1, MAP3K14, MASTL, MCM2, MCM3, MCM5, NEDD8, PIF1, PIK3CG, PIN1, PMM2, PRPF38A, RACGAP1, RMI1, RNASEH2A, SCML2, SENP7, SERPINA4, SH3TC1, SHCBP1, SIRT2, SIRT6, SMARCA4, SRC, STIL, SUCLG2, SUV39H1, TINAGL1, TM4SF1, TNC, TOX, TP63, TTN, TUBB1, TWIST1, WASF2, WNT2, WNT4, XRCC6, ZEB1, ZNF202, ZNF395, ZWILCH
Column: 41392_2025_2279_MOESM9_ESM.xlsx-100_Random_DN-List_62_DN

Genes (79): ACAT2, ADCY3, ANLN, B3GALNT1, BOD1, CBX1, CCN2, CCNE2, CDK1, CENPO, CENPU, CFDP1, CHD1L, CHTF18, COL5A3, COPS5, COQ3, DDX5, EGF, ELOVL6, ERCC1, ERCC6L, FAM133B, FBXO5, FOS, FOSB, FRZB, GAP43, GCLM, GGCT, GRIA4, H3-3B, HDAC1, HMBS, HMGB2, IDH1, IDO1, IER5, INCENP, JAG1, JUN, KDM4D, KIF18B, KNL1, LBR, LPL, MAP4K1, MCL1, MCM5, MIX23, MTHFD1, MYBL2, MYCN, NDC80, PATZ1, PLK4, POLE2, POU5F1, PRDX2, PRKAA1, RAD51, RARRES2, RNFT2, RPLP1, SGO1, SIRT7, SIX1, SNAI1, SPECC1L, SSRP1, TFAP4, TGIF1, TOPBP1, TOX, TTN, TUBA1C, UBE2T, VRK1, WDR17
Column: 41392_2025_2279_MOESM9_ESM.xlsx-100_Random_DN-List_63_DN

Genes (79): ACSL3, ALKBH2, ARNT2, BCL3, BIRC5, CASP1, CCDC18, CCDC34, CCNB1, CCNF, CCT5, CDC25B, CENPF, CENPK, CNTRL, DDX10, DDX5, DEPDC1, DIAPH3, DNMT3A, EIF3F, EPHB1, FANCG, FGFR4, GAS1, GLUL, GNPNAT1, GRWD1, H3-3B, HDAC1, HES1, HIF1A, IFI27, ITGA1, KCNJ8, KCNK2, KDM4A, LPAR2, LPAR3, LSM6, MASTL, MCM3, MOXD1, MSH2, NENF, NFATC1, NR1H3, NRG1, NUF2, NUP35, PATZ1, PIK3CG, PLK4, POU5F1, PRKDC, RAB3B, RAD51, RALY, RECQL5, RPS9, SALL3, SCD, SCLY, SCML2, SIRT3, SIX1, SLC25A5, SOX9, STK24, TFAP4, TNFSF13B, TRIP13, TUBB2A, VAPA, XRCC4, XRCC6, YAP1, ZFAND2A, ZNF202
Column: 41392_2025_2279_MOESM9_ESM.xlsx-100_Random_DN-List_64_DN

Genes (81): AKR1C3, ARL6IP1, ATG7, ATP2B1, BLM, BUB1, CALCA, CCNF, CD37, CDCA2, CDK2, CENPE, CENPU, CHD1L, CKS2, COL2A1, DEPDC1, DNA2, ECT2, ENG, EPB41L2, ERCC1, ERCC6L, GLUL, GNL3, GPC3, HEY1, HIF1A, HSPA1A, ID3, IDO1, IFI27, JAG1, KLF15, LIX1L, MDM2, MECOM, MFAP4, MIIP, MIS18A, MSH6, MSX2, MT1M, NDC1, NEK2, NES, NR1H3, NRG1, NT5C, NTM, OGG1, ORC1, PAICS, PAXX, PCLAF, PRMT1, PSMC3IP, RECQL5, RFC5, RGS4, RRM2, SCD, SENP7, SGK1, SLC25A5, STUB1, SYNE2, TCF4, TMT1A, TOPBP1, TP63, UCK2, USP1, WDR17, WNT2, XRCC6, ZBTB7A, ZFP36, ZNF22, ZNF519, ZSCAN5A
Column: 41392_2025_2279_MOESM9_ESM.xlsx-100_Random_DN-List_65_DN

Genes (80): ACAN, AQP1, ATG3, B3GALNT1, BIRC5, CALCRL, CALR, CAMK4, CCDC18, CDC20, CDCA2, CENPE, CENPM, CENPO, CUX1, DDX5, DNAJC6, EPHB2, FABP5, FIGN, FOXO3, G2E3, GADD45GIP1, GAP43, GGCT, GINS4, GMNN, GPSM2, GPX1, GSK3B, GUSB, HMMR, HNRNPC, HNRNPD, ID1, IFI27, IPO11, IRS1, KAT6A, KIF11, KIF22, KIF24, KIF2C, KNSTRN, LPAR6, MAP3K20, MDM2, MSH2, NR2E1, NUSAP1, PAICS, PARPBP, PAXX, PCNA, PDE9A, PHGDH, PPP1R15A, PRPF19, PRPF38A, PTK2, RAB3B, RAPGEF4, RRM2, S1PR1, SEC14L1, SHCBP1, SLFN11, SYT7, TAGLN2, TBX3, TCF19, TERF2, TERT, TFAP4, TGFB3, TRMT61A, TTK, WNK3, ZNF22, ZPR1
Column: 41392_2025_2279_MOESM9_ESM.xlsx-100_Random_DN-List_66_DN

Genes (80): ACBD7, ACSL3, AKR1C2, ALKBH2, ANLN, APLN, ARHGAP19, ARL13B, AURKA, BIRC5, BRCA1, CA12, CBX1, CCDC86, CEMIP, CENPI, CHEK1, CNTRL, COL5A3, CSRP2, DICER1, DNAJC2, EMCN, EME1, EP400, EPHB1, ERCC6L, ESR1, FANCB, FSTL1, GCLM, GRIA4, HDAC1, HDGF, ID1, JAG1, JUN, KANK2, KCNN4, MDC1, MELK, MFAP4, MNS1, MYC, NCAPG2, NDC80, NEDD9, NFIA, NFXL1, PFAS, PHF19, PLEKHG4B, POU5F1, PPARD, PRMT5, PROSER1, RDH11, RFTN1, RGN, SALL3, SAMD4A, SGO1, SIRT1, SOCS3, SOD2, SOX2, SPECC1L, SRGN, STK24, STMN1, TFEB, TMED2, TOX, TPRKB, TRAF6, TRAIP, WRN, XRCC2, ZNF22, ZWINT
Column: 41392_2025_2279_MOESM9_ESM.xlsx-100_Random_DN-List_67_DN

Genes (81): ADAMTS1, ADIPOQ, ASPM, AUNIP, AURKB, AUTS2, CABLES2, CCNF, CENPW, CEP128, CKAP2, CNTRL, CORO1A, DAPP1, DBF4B, DDX10, DNAJC2, DNMT3A, DPYD, EDNRA, EFHD2, ELP4, EP400, FABP5, FIGN, FSCN1, G2E3, GAS1, GLUL, GPC3, GTPBP4, HDAC1, HMBS, KIF20A, KIFC1, LIG3, LIN9, MECOM, MIIP, MITF, MSH6, MT1M, MTFR2, NENF, NFE2L2, NHERF2, NHLRC2, NOS3, ORC6, PDE4B, PGF, POT1, PRDX2, RAPGEF3, RPA2, RPF2, RPL22L1, RUMY2, RXRA, SERPINA4, SMARCD1, SNAI2, SPRY1, SUV39H1, TEK, TFAP4, TFEB, TGFB3, TICRR, TINAGL1, TIPE1, TK1, TMSB4X, TMT1A, TOX, TRAIP, TRDMT1, TRIP13, TUBB1, WNT4, ZNF22
Column: 41392_2025_2279_MOESM9_ESM.xlsx-100_Random_DN-List_68_DN

Genes (80): ACADM, ANP32B, ARID5B, AXL, B3GALNT1, BECN1, BMP5, CALCRL, CCNE2, CD74, CD93, CDC25A, CDK1, CHAF1B, CHN1, CIP2A, COL2A1, COL5A3, DCLRE1C, DKC1, DNA2, EFNB3, EGF, EPHB1, FABP5, FLNA, GNL3, HDAC6, HMGA1, HNRNPAB, IPO11, IQGAP3, IRS1, KCNK2, KIF20A, KIF22, KIF2C, KL, LBR, LIPE, LSM6, MCM2, MDM2, MELK, METTL4, MNS1, MYCT1, NEIL3, NHLRC2, NOSTRIN, PARP1, PPIH, PSRC1, PTN, RACGAP1, RAD51, RECQL4, RFC4, RNFT2, RUVBL2, SH2D3C, SIRT3, SKP2, SMARCA4, SMC6, SOBP, SOX2, SRC, SRF, STIL, STMN1, SUCLG2, TBX3, TNFSF13B, UCP3, USP16, VBP1, WRN, YBX1, ZEB1
Column: 41392_2025_2279_MOESM9_ESM.xlsx-100_Random_DN-List_69_DN

Genes (80): AKT1, ARHGEF2, ASF1B, ATG7, AUTS2, B3GALNT1, CDCA2, CDH4, CDK5RAP2, CDKN3, CENPF, CEP55, CITED2, CKS2, CLU, COQ3, CUX1, DICER1, DSCC1, EIF4EBP1, ELN, EPB41L2, FANCE, FIGN, FLNA, FRZB, GSK3B, HASPIN, HDAC2, ID3, ING3, ITFG2, JAG1, KIF23, KIF24, KIFC1, KL, KPNA2, LAMA4, LIPE, MAP2K7, MAP3K20, MSH6, NBL1, NEK6, NFYB, NR1H3, ORC6, PAK1IP1, PCDHB12, PLK4, POLD1, PRR11, PTEN, RALY, RDH11, RFTN1, RHOB, RNF138, RNFT2, ROBO2, SCD, SCLY, SGO2, SH3TC1, SPRY1, SRSF2, SSRP1, TEDC1, THOC6, TINAGL1, TNFSF13B, TRMT61A, UCP2, WDR62, WNK3, ZFP36, ZFP36L2, ZNF107, ZPR1
Column: 41392_2025_2279_MOESM9_ESM.xlsx-100_Random_DN-List_70_DN

Genes (81): ACACB, ACADM, ARHGAP11B, ASF1B, BMP5, BRCA2, CALCA, CBX1, CCT5, CENPA, CEP78, CHD1L, CKAP2L, CPM, CTNNAL1, DEPDC1, DMC1, DNA2, DNMT3A, EDNRA, EGR1, ELOVL2, ESPL1, FABP4, FAM133B, FANCA, FOXM1, GABPB1, GMNN, GNG11, GUSB, IER5, INCENP, ITGA1, ITGA2, KCNJ8, KCNN4, KDM2B, KIF18B, KIF20B, LIMA1, MAPK9, MCM3, MCM6, ME2, MECP2, MOXD1, MSH6, MSX2, MYCN, NRP1, NUSAP1, PAXX, PFAS, PHGDH, PLK1, POLE2, PPP5C, PRMT1, RFC5, RNFT2, RSL1D1, SAMD4A, SAPCD2, SHB, SHCBP1, SHMT2, SIRT6, SMO, SRC, SRGN, SSRP1, TCF19, TRABD2A, TRAIP, TUBA1A, TXNDC5, UCP2, UHRF1, VEZF1, ZNF202
Column: 41392_2025_2279_MOESM9_ESM.xlsx-100_Random_DN-List_71_DN

Genes (81): ACADM, ACBD7, ADCY3, ADH5, ALDH6A1, ARID3A, ARL6IP1, CD74, CD93, CDC45, CDCA8, CDH5, CDK1, CENPF, CEP78, CHAF1B, CLU, CTNNAL1, CUX1, DBF4B, DDX21, EIF3F, ELN, EMG1, EPHB2, FRZB, FSTL1, GABPB1, HJURP, IDH2, IGFBP6, IRAK1, ITGA2, ITGA4, KCNN4, KCTD3, KIF11, KIF20A, KIF23, KIF24, KPNA2, LIG3, LPAR3, MAP3K14, MAP4K1, MAPK9, MCM10, MCM3, MELK, MSH6, MSX2, MXD3, NCOA2, NEURL1B, NIPSNAP2, OGG1, PDE2A, PDE9A, PHGDH, PKMYT1, POC5, RAD51AP1, RFC3, RFTN1, RGN, RMI2, RUMY2, SCLY, SH2D3C, SHISA3, SOX9, SPC25, SPRY2, TACC3, TBX2, TNFSF13B, TOPBP1, UCP3, XRCC6, ZFAND2A, ZSCAN5A
Column: 41392_2025_2279_MOESM9_ESM.xlsx-100_Random_DN-List_72_DN

Genes (79): AGO2, ATG5, ATG7, AUTS2, AXL, BORA, CCNE2, CDC25B, CDC45, CDK1, CENPA, CENPO, CHTF18, COQ3, DCLRE1C, DNMT3A, DPYD, E2F2, EIF3F, ERCC6L, FABP4, FOXO3, GABPA, GADD45GIP1, GAS6, GMDS, GPSM2, GRB10, HDAC4, HDAC6, HES1, HJURP, HK2, HMGA1, IGFBP6, INCENP, JUN, KAT6A, KDM1A, KDM4D, KIF15, KLF2, LDB2, MAP4K1, MCM5, MIX23, MSMO1, NCAPG2, PDE2A, PHGDH, PIF1, POLQ, PRPF19, PTBP1, PTEN, PTPRG, RAPGEF3, RGS3, SCML2, SHB, SIRT6, SLC25A5, SMG1, SPDL1, TAGLN2, TCF19, TGIF1, TIA1, TINAGL1, TNC, TP63, TRDMT1, TROAP, TTK, WDR12, WDR17, ZEB1, ZEB2, ZNF519
Column: 41392_2025_2279_MOESM9_ESM.xlsx-100_Random_DN-List_73_DN

Genes (78): ADH5, ANLN, AQP1, ARID3A, AUNIP, AURKB, C1QBP, CBS, CBX1, CCNA1, CD93, CDCA7, CDCA8, CDH4, CDK2AP1, CENPF, CKAP2, CNTRL, DDX10, DDX21, DIAPH3, DKC1, ETV1, FABP4, FANCC, FBXO43, GGCT, HIF1A, HSF1, IRAK1BP1, IRS1, KIF18A, KIF2C, KLF15, MAP2K6, ME2, MELK, METTL4, MFAP4, MRTO4, NEIL3, NEK6, NHERF2, NOL12, NRG1, NTM, PABPC1, PECAM1, PGF, PIMREG, PLK4, PPIH, PRIM2, PRMT5, PTEN, PTMA, RACGAP1, RGS2, SALL3, SCLY, SEC14L1, SENP7, SHB, STK24, TET1, TFEB, TIPE1, TMSB15A, TMSB4X, TNFSF13B, TP63, TSPAN5, TUBA1C, UACA, VEZF1, WNT2, XRCC2, ZFAND2A
Column: 41392_2025_2279_MOESM9_ESM.xlsx-100_Random_DN-List_74_DN

Genes (80): ACACB, APOLD1, B3GALT2, BRD4, CA12, CALCRL, CEP128, CEP152, CHN1, CNTRL, CORO1A, CPM, DCLRE1C, DDIAS, DDX10, DDX11, DEPDC1B, DLG3, E2F2, EGR1, ERCC6L, ETV1, FOXP1, G6PD, GADD45GIP1, GAS2L3, GEN1, GNG11, GPSM2, GTPBP4, HAUS8, HIF1A, HJURP, HNRNPAB, HNRNPD, ID2, IFI27, IMPA2, IRAK1, KAT6A, KDM1A, LAMA4, LDB2, LENG1, LIMD1, LPAR1, MCM10, ME2, MIIP, MT1M, NBL1, NCAPH, NCOA2, NEDD1, PAICS, PIK3CG, POLQ, PRIM2, PTHLH, RAPGEF3, RGN, RGS3, RTTN, SENP7, SLC25A5, SNAI1, SOCS3, SRSF2, SYNE3, SYT7, TNC, TROAP, TSPAN5, UBE2I, WDR17, WRN, XRCC5, YAP1, ZNF395, ZXDB
Column: 41392_2025_2279_MOESM9_ESM.xlsx-100_Random_DN-List_75_DN

Genes (81): ACAT2, ADAMTS1, ADH5, ALKBH2, APLN, ARID3A, ARNT2, AXL, BECN1, CABLES2, CENPI, CEP128, CHTF18, CIP2A, COL5A3, CTNNAL1, DAPP1, DCLRE1C, DDX21, DMC1, EFHD2, EIF4EBP1, ELN, ENG, EPB41L2, ESCO2, FBXO43, FGFR4, FSCN1, GABPB1, GINS2, GLUL, GRIA4, GSK3B, HK2, IPO11, ITFG2, KDM4D, KIF11, KNL1, KPNA2, LIFR, LPAR6, MAD2L1, MCM5, MCM7, ME2, MSL2, MYCN, NCAPG2, NIPSNAP2, NOL12, NQO1, PKMYT1, PMM2, POLD1, PRDX2, PRMT1, PTN, RAPGEF3, RFC3, RGCC, RNF144A, RNFT2, SCD, SOD2, SORL1, SPIN4, SRSF3, TGIF1, THOC6, TMPO, TPD52L1, TPRKB, TRIB2, TUBB2A, UACA, WDR17, WDR82, ZNF107, ZWINT
Column: 41392_2025_2279_MOESM9_ESM.xlsx-100_Random_DN-List_76_DN

Genes (80): ACAN, AJUBA, ARHGAP11A, ARL6IP1, ATG5, AURKB, B3GALT2, BECN1, BORA, CCN2, CD37, CDC20, CDK17, CHD1L, CITED2, CLEC14A, EMG1, EPB41L2, EPHB1, FANCI, FBXO43, FIGN, FSCN1, FSTL1, GAS1, GEN1, GLRX, GLUL, GMDS, GNPNAT1, GPR19, HASPIN, HDAC4, HDAC6, HIF1A, HMGA1, INCENP, ING3, ITFG2, KANK2, KCNK2, LIMD1, LIPE, LPAR1, LPAR6, MCL1, MNS1, MSMO1, MT1M, NHSL1, NOP16, NTM, NUDT1, NUP35, PLEKHG4B, POLD1, POLQ, PRR11, PTN, RACGAP1, RGCC, S1PR1, SMC5, SOD2, SYT7, TADA3, TAGLN2, TBX2, TCF12, THBS4, TOP2A, TPD52L1, TRIB2, TTC27, TTK, WWTR1, ZBTB7A, ZFP36L2, ZNF202, ZWILCH
Column: 41392_2025_2279_MOESM9_ESM.xlsx-100_Random_DN-List_77_DN

Genes (80): ACTL6A, ADAMTS1, ARHGAP33, ASXL1, ATAD2, BMP5, BOD1, CBX5, CDC45, CEMIP, CENPH, CENPK, CEP128, CHST2, CPM, DAPP1, DLG3, DNMT1, EMG1, ESCO2, FBXO43, FEN1, FOSL1, G2E3, GGCT, GINS2, HDGF, HELLS, HJURP, HNRNPC, INCENP, ITGA2, KCNK2, KCNN4, KIF18B, KLF2, LAMP2, LIFR, LIPE, LPAR1, LPAR3, MAML1, MIIP, MSL2, MSX2, MT1M, NFATC1, NRG1, NUDT1, OGG1, ORC3, PGF, PIN1, PPARG, PRKAA1, PRKAA2, PTCH1, PTPRG, RALY, RMI2, ROBO2, RPLP1, SACK1D, SALL3, SENP7, SERPINA4, SFR1, SHMT2, SMARCD1, SMO, SNAI1, SNAI2, SOX2, SPDL1, SPRY1, SUV39H1, TFAP4, UCP3, WRN, XRCC6
Column: 41392_2025_2279_MOESM9_ESM.xlsx-100_Random_DN-List_78_DN

Genes (80): ADIPOQ, ALG10, ARL6IP1, ATG5, B3GALNT1, BORA, BUB1B, CAMK4, CBX5, CCDC34, CCNA1, CDH4, CHEK1, CHST2, DDX11, DICER1, EIF3F, EMCN, G6PD, GLRX, GNG11, GPATCH4, HDAC2, HEY1, HNRNPD, IDO1, IQGAP3, KCNJ8, KIF14, KIFC1, LIN9, LIX1L, LOX, LPAR1, MAP2K6, MECP2, MRTO4, MYC, NBL1, NCAPD2, NEK6, NFIA, NR1H3, NUF2, PABPC1, PHGDH, PIMREG, PRKAA1, RAB3B, RBM39, RFC5, RGN, RNASEH2B, RPS9, RRM2, RRS1, SAPCD2, SCLY, SEC14L1, SGO2, SH2D3C, SIRT3, SLC25A5, SMARCA4, SMO, SORL1, SPAG5, SRF, SRGN, TADA3, THOC6, TM4SF1, TPBG, TPX2, TRMT61A, UBE2C, YBX1, ZEB1, ZNF202, ZNF395
Column: 41392_2025_2279_MOESM9_ESM.xlsx-100_Random_DN-List_79_DN

Genes (81): ACSL3, AGO2, ARID5B, ARL13B, ATG3, CALCA, CALR, CASP3, CCNA1, CCNF, CDCA3, CDKAL1, CDKN2C, CKS2, COL4A6, DAPP1, DEPDC1, DKC1, DNAJC6, EFHD2, ELK3, FANCA, FEN1, FOXE1, GGH, GTPBP4, GUSB, HAUS8, HDAC6, HES1, HK2, KIF14, KIF23, LENG1, LIN9, LOXL1, MSMO1, NANOG, NCAPD2, NCAPG2, NEDD8, NIPSNAP2, PDE9A, PRIM1, PSMG1, PTMA, RAD51, RHOB, RPL22L1, RUMY2, SAPCD2, SEC14L1, SGO1, SH2D3C, SHMT2, SIRT7, SKA3, SMC4, SNTB1, SPIN4, SPRY2, SRSF2, SUV39H1, SYNE2, SYT7, TIMELESS, TINAGL1, TMSB4X, TPBG, TTK, TUBA1A, TUBA1C, TUBB1, UACA, UBE2I, WNT2, YBX1, ZEB2, ZFP36L2, ZNF22, ZWILCH
Column: 41392_2025_2279_MOESM9_ESM.xlsx-100_Random_DN-List_80_DN

Genes (80): ACTL6A, ADCY3, APCDD1, ASF1B, ATG3, AURKB, BRCA1, BUB1B, CCNE2, CCT5, CIP2A, CIT, CKS1B, CLU, COL4A6, COMP, CPAP, CTDSP2, DAPP1, DDX10, DDX5, DEPDC1, DIAPH3, DNAJC2, DNMT1, DOCK11, EFHD2, ESCO2, FANCE, FOXO3, GINS4, GRIA4, HAUS8, HDAC4, HMBS, HMMR, IGFBP6, IL16, IRAK1BP1, ITGA1, KCNK2, KIF11, KIF4A, KLF4, LIG3, LMNB1, LXN, MAD2L1, MND1, MT1M, NANOG, NCAPG2, NDC1, NEDD8, NEIL3, NT5C, PABPC1, POLD1, PPP5C, PTBP1, PTMA, RAB3B, RGS4, RUVBL2, S1PR3, SGK1, SLC25A5, SMO, SNAI1, SPRY2, SRC, SRI, STUB1, TK1, TROAP, TTN, TXNDC5, UACA, ZNF22, ZNF695
Column: 41392_2025_2279_MOESM9_ESM.xlsx-100_Random_DN-List_81_DN

Genes (80): AGO2, AJUBA, AKR1C2, ALKBH2, APOLD1, AQP1, ARNT2, CABLES2, CBS, CD34, CDC25A, CEMIP, CENPH, CENPN, CHEK1, CITED2, CKAP2, DEPDC1B, DNMT3B, DPYD, DUT, EGR1, ELOVL2, FABP5, FOXM1, HDAC6, HMGA1, HMMR, HSPA5, IGFLR1, IQGAP3, IRAK1, KANK2, KITLG, KNSTRN, LAMA4, LIG3, LPL, MAP2K6, MAP3K14, MKI67, MOXD1, MYC, NANOG, NCAPD2, NEK6, NFE2L2, NHSL1, NRP1, NUF2, ORC3, PAK1IP1, PAXX, PDE2A, PLK1, PLK4, POLA1, PSMC3IP, RFTN1, RPL22L1, RTTN, SEC14L1, SENP7, SKA3, SLC38A2, SOBP, SPAG5, SPC25, SPECC1L, STK24, STUB1, THBS4, TMT1A, TNFSF13B, TRABD2A, TRIB2, XRCC2, ZBTB7A, ZNF22, ZWINT
Column: 41392_2025_2279_MOESM9_ESM.xlsx-100_Random_DN-List_82_DN

Genes (81): ADIPOQ, ANLN, APCDD1, BLM, CAMK4, CDC20, CDCA7L, CDCA8, CEMIP, CENPU, CEP128, COPS5, DDX10, DEK, DPYSL3, EFNB3, EIF4EBP1, ELOVL6, EPHB1, FAM133B, FLNA, GADD45GIP1, GTPBP4, HDAC2, ID1, ID2, JUN, KAT6A, KDM1A, KDM4D, KDR, KIF18B, KSR1, LAMC2, LDB2, LOX, MBOAT1, MDC1, MIF, MIIP, MIS18A, MITF, MRTO4, NBL1, NDC80, NFATC1, NOSTRIN, NT5C, NTM, NUF2, PARPBP, PBK, PCDHB12, PGF, PTN, PURB, RAB3B, RFC3, RNF138, RPF2, RSL1D1, SENP7, SHB, SPC24, SPDL1, SPRY2, TACC3, TERF2, TICRR, TIMELESS, TM4SF1, TMSB4X, TOX, TPX2, TRMT61A, UBE2S, VBP1, WRN, YBX1, ZNF395, ZWILCH
Column: 41392_2025_2279_MOESM9_ESM.xlsx-100_Random_DN-List_83_DN

Genes (79): AK5, ANP32B, APCDD1, ARHGAP33, ATOH8, CASP1, CBX1, CCDC150, CDCA5, CDCA7, CDKN3, CENPO, CHAF1A, CKAP2, COL8A1, CSRP2, DDX10, DPYSL3, ELP4, ENG, EPHB1, ESAM, FABP4, FANCE, FBXO5, FOSB, GAS6, GMDS, GSK3B, HES1, HSP90AA1, ID3, ID4, KCNN4, KIF11, KIF20B, KIF4B, LPAR1, LSP1, LYAR, MCM3, MITF, MIX23, NEK6, NRG1, NTM, NUP35, PAK1IP1, PAXX, PDE4B, POLA1, PPARA, PPIH, PRIM2, PTCH1, PTHLH, RAN, RBM39, RNF138, RUVBL1, SH3TC1, SHCBP1, SIRT6, SMTN, SUV39H1, SYNE1, TACC3, TEDC1, TICRR, TMED2, TNC, TOX, TTC27, TTK, VAPA, ZBTB7A, ZMYND11, ZNF202, ZXDB
Column: 41392_2025_2279_MOESM9_ESM.xlsx-100_Random_DN-List_84_DN

Genes (80): ACACB, ACAT2, ALKBH2, ARHGAP11B, ATG3, AURKA, CBX1, CD93, CDC25B, CENPO, CENPU, COL4A6, CPAP, CUX1, EBNA1BP2, EFNB3, ELP4, ERCC1, ERCC6L, EZH2, FABP4, FANCC, FANCE, FOS, FOXE1, GNL3, GPSM2, GRB10, HEY1, HK2, HNRNPD, HNRNPR, IGFLR1, IQGAP3, IRAK1, KIF2C, KITLG, KNL1, LBR, LIPE, LYAR, MAP3K14, MAP4K1, MCM7, MSMO1, MTFR2, NCAPD2, NEIL3, NQO1, NT5C, PAXX, PDE4B, PFAS, PIMREG, PKMYT1, POC1A, PRIM2, PRKAA1, PRKDC, RFC5, RGCC, RGS4, SCLY, SHMT2, SIRT3, SKA3, SPRY1, SYNE3, TET1, TIMELESS, TMT1A, TPRKB, TYMS, UBE2T, USP1, WNT4, YAP1, ZBTB7A, ZFAND2A, ZNF395
Column: 41392_2025_2279_MOESM9_ESM.xlsx-100_Random_DN-List_85_DN

Genes (80): AJUBA, ALDH6A1, ARL13B, ASXL1, BMI1, CCNF, CDC7, CDK1, CDKAL1, CEP55, CHAF1B, CORO1A, CTNNAL1, DLG3, DLX3, EME1, EP300, ERCC6L, FABP5, FANCC, FBXO5, GGCT, GMDS, GPATCH4, GPR19, H3-3B, HMGB1, HSF1, ID2, ID4, IDH2, ITFG2, KIF15, KIF18A, KLF2, LAMA4, LENG1, LIPE, LPAR1, LXN, MAP2K7, MAP3K14, MCM2, MDM2, MRTO4, MTFP1, MXD3, NCAPH, NDC1, NEDD9, NHSL1, NOC2L, PDE4B, PGF, PINK1, PMM2, PRKAA2, PTEN, RACGAP1, RAD51, RPL22L1, RPLP1, RXRA, S1PR1, SERPINA4, SHCBP1, SIRT3, SLC1A3, SRSF2, STK24, STMN1, SYNE3, TERT, TOP2A, TTC27, TTN, UBE2I, UCP2, USP28, ZSCAN5A
Column: 41392_2025_2279_MOESM9_ESM.xlsx-100_Random_DN-List_86_DN

Genes (77): ACAT2, ADH5, AK5, APOLD1, ARHGAP11A, ATP2B1, BOD1, BRD4, CASP3, CCDC34, CD37, CDC45, CENPI, CENPO, CHAF1A, CNTRL, COQ3, DIAPH3, DNA2, DSCC1, EIF3F, ELAVL1, EP400, EPHB2, FANCD2, FRZB, GLRX, GPR19, HAS2, HDAC4, HEY1, HSPA1A, IDH1, IER2, ITGA1, LIMD1, LXN, MAP2K6, MAP2K7, MECOM, MIS18A, MRTO4, MSMO1, NEURL1B, NOC2L, NR2E1, NT5C, NTM, PCLAF, PCNA, PMM2, POC1A, PPARA, PPARGC1A, PRMT1, PTP4A3, PTPRG, PURB, RBL1, RBM39, SEC14L1, SHB, SMC5, SMTN, SPIN4, SRI, SRSF2, STUB1, SYNE3, TCF12, TCF21, TERF2, TPD52L1, TTN, TUBB1, VBP1, XRCC4
Column: 41392_2025_2279_MOESM9_ESM.xlsx-100_Random_DN-List_87_DN

Genes (79): ADCY3, AKR1C2, ARNT2, AURKA, BRCA1, CALCA, CCDC167, CCN2, CDCA7, CDCA8, CDK4, CENPN, CENPO, CEP152, CITED2, CKAP2, CPM, DDX11, DKC1, DNAJC2, EBNA1BP2, EDNRA, EIF3F, EIF4EBP1, ELK3, ERCC1, EZH2, FBXO43, FGFR4, FRZB, FSCN1, G2E3, GAS2L3, GCLM, HSPA1A, ID2, ITGA2, KANK2, KCNK2, KIF11, KIF24, KIF4B, KIFC1, MAD2L1, MAP4K1, MCM2, MIX23, NEK2, NIPSNAP2, NRP1, NTM, NUP88, NUSAP1, PDE9A, PLK4, PRIM2, PTEN, RAD51, RALY, RFC3, RFC4, RGN, RNF144A, RRS1, SGO2, SLFN11, SMARCD1, SMG1, SOCS3, SPRED1, SRGN, TK1, TMSB4X, TWIST1, WASF2, WDR82, XRCC4, ZFAND2A, ZNF107
Column: 41392_2025_2279_MOESM9_ESM.xlsx-100_Random_DN-List_88_DN

Paper: PMC12185702 (part 7 of 8)
